Source: Rummagene, which extracts columns of genes from supplementary tables. Genes are given as human symbols even where the study used another organism, and not in the table's order.

Genes (626): AAGAB, AAMDC, ABCG1, ABHD18, ACAA2, ACAP1, ACCS, ACTL6A, ACTR6, ADARB1, ADAT2, AFTPH, AGER, AIRIM, AKAP9, AKTIP, ALDH1A1, ALG3, ALKBH4, AMMECR1L, AMZ2, ANAPC10, ANAPC11, ANKZF1, ANO9, AP1G2, AP4B1, AP4M1, AP5M1, AP5Z1, APEH, ARHGAP24, ARHGAP26, ARHGAP9, ARL16, ARMCX5-GPRASP2, ARPC4-TTLL3, ARSA, ASCC2, ATG4D, ATM, ATP5MF-PTCD1, ATP5PF, ATXN2L, B4GALT4, BAG6, BANP, BBS9, BCL2L1, BCS1L, BIRC6, BLMH, BORCS5, BPTF, BRD2, BRPF1, BRWD1, BTN2A2, BTN3A2, BTN3A3, BUD23, BZW2, C10orf143, C14orf119, C1D, C1GALT1, C5orf22, CABIN1, CALHM2, CALM1, CAMK2D, CAMKK1, CARD19, CASK, CASP3, CASP8, CASP8AP2, CBLB, CC2D1A, CCAR1, CCDC15, CCDC18, CCDC57, CCDC66, CCDC88B, CCDC90B, CCNK, CD44, CDAN1, CDC16, CDC25B, CDC42SE1, CDC42SE2, CDC45, CDK10, CDK11B, CENATAC, CENPW, CEP170, CEP95, CES2, CFAP410, CHPT1, CHTF18, CIC, CIRBP, CLEC16A, CLPX, CNN2, CNOT1, CNOT6L, CNOT8, CNST, COPS5, COQ6, CPNE1, CPSF7, CRELD1, CSNK1A1, CTC1, CTSL, CUTA, CUTC, CXCR3, CYB5D2, DAGLB, DAP3, DARS2, DAZAP2, DCTD, DDB2, DDX17, DDX19A, DDX24, DDX49, DDX56, DFFB, DGLUCY, DHRS1, DHX9, DMAP1, DNAJB12, DNAJB9, DPCD, DPEP2, DPH2, DPH5, DRAM2, DROSHA, DUS4L, DVL2, DYRK4, E4F1, EEF1A1, EEF1AKMT2, EFHC1, EIF1AD, EIF2B5, EIF3F, EIF3K, EIF3M, EIF4B, EIF4H, ELMOD3, EOLA1, EPHA4, EPS15L1, ERAP2, ERBIN, ERCC5, ERMARD, EXOC1, EXOSC1, FAH, FAM107B, FAN1, FARSA, FBXO22, FBXO44, FCHO1, FCHSD1, FHIP1B, FKBP15, FLAD1, FMNL1, FN3KRP, FOXN3, FPGS, FXYD5, G3BP1, GAPVD1, GBF1, GCAT, GCC2, GDAP1, GET1, GIMAP4, GIN1, GLT8D1, GMFG, GNL3, GNLY, GOLGB1, GON4L, GPBP1, GPRASP3, GPS1, GTF3A, GTF3C1, GTF3C5, HABP4, HACD4, HAUS5, HDAC4, HECTD1, HELQ, HINT1, HLA-B, HLA-E, HM13, HMBS, HMGA1, HP1BP3, HPS1, HPS4, HPS5, HSCB, HSPA8, HTT, HUS1, IFI16, IFTAP, IL15, IL16, IL18BP, IL32, ILKAP, IMMT, INO80E, INTS6L, IP6K2, IRF2BP2, IRF3, ITGA6, ITGAL, KAT5, KAT6B, KBTBD2, KCTD18, KDM5C, KIAA0753, KLHDC4, KLHL17, KLRF2, KPNA6, LAMTOR4, LAT, LCLAT1, LETMD1, LIG1, LIN54, LPP, LRIG2, LRRFIP1, LSM12, LST1, LUC7L, MADD, MAP4K4, MAPKAPK3, MATR3, MAX, MBD1, MBD4, MCTP2, MDN1, MED12, MEIS1, METAP1D, METTL21A, METTL23, METTL25B, METTL5, MGRN1, MIA2, MICAL1, MLF1, MLKL, MLLT10, MORC4, MPI, MROH1, MRPL10, MRPL11, MRPL20, MRPL52, MSTO1, MTCH1, MTFR1L, MTMR9, MTO1, MTRFR, MYD88, MYO9B, N4BP2L2, NAA25, NAA35, NCAPG, NCK1, NDUFAF6, NFKB2, NFU1, NHEJ1, NHLRC3, NIT1, NKAPD1, NLRC5, NMRAL1, NOC2L, NR4A2, NSD1, NSD3, NTMT1, NUCB2, NUDT5, NUP93, NUP98, OARD1, OCIAD1, OGDH, OGFOD2, OS9, OSBPL3, OXLD1, P2RX4, P3H1, P4HTM, PABIR2, PABPC1, PAFAH1B3, PAGE5, PAN2, PARP14, PATJ, PAXX, PBK, PBX4, PCNT, PCNX4, PDE4DIP, PDE6B, PDS5B, PEX1, PFDN6, PHF3, PHKG2, PIAS3, PIGA, PIGBOS1, PIGG, PIP5K1A, PKP4, PLA2G4C, PLEC, PLEKHB2, PLK3, PML, POLD1, POLD4, POLL, POLM, POLR1C, POLR1H, POMT1, POP4, PPOX, PPP1R11, PPP4R3A, PPP6R3, PQBP1, PRCC, PRELID3B, PRKCSH, PRPF38B, PRPF40A, PRSS21, PRUNE1, PSMA6, PSMB9, PSMD10, PSME2, PSME3IP1, PTGS1, PTMA, PUM2, PYROXD2, RAB21, RAB3GAP2, RABGAP1, RABGGTB, RABL2B, RAD52, RAD9A, RAP1A, RASA2, RASSF7, RBBP5, RBM10, RBM25, RBM34, RBM41, RBM45, RBM6, RC3H2, REC8, RGL2, RGS14, RIF1, RIOK1, RIPK3, RLF, RMC1, RMDN1, RNF126, RNF13, RNF2, RNF8, RPL5, RPL7A, RPP14, RPP25L, RPS27, RPS3, RPS4X, RPUSD4, RRBP1, RSAD1, RTEL1, RUFY1, S100A6, SAMD9L, SAXO4, SCAF11, SCAPER, SCCPDH, SCIMP, SCYL3, SDHAF2, SEC31A, SECISBP2, SEMA4D, SENP1, SERPINB1, SETDB1, SETDB2, SETX, SGO1, SINHCAF, SIRT3, SLC20A1, SLC20A2, SLC30A7, SLC38A1, SLC39A11, SLC50A1, SLTM, SMC1A, SMC2, SMC4, SMURF2, SNAP29, SNAPC3, SNRPN, SNX11, SNX17, SPAG5, SPATA7, SPECC1L, SPEF2, SPIN2B, SPPL2A, SRPK2, SRRM1, SRSF1, SRSF11, SRSF5, SSBP1, SSR4, STAMBP, STAT2, STAT5B, STAT6, STT3A, STYXL1, SUGP2, SUPT6H, SYNE2, SYPL1, SYTL3, TAF2, TANK, TARS2, TASP1, TATDN2, TAX1BP1, TBC1D10C, TBC1D7, TCEAL3, TCL1A, TDRKH, TENT4B, TGDS, THTPA, TIMM21, TM2D2, TM9SF4, TMC6, TMC8, TMCO1, TMEM106C, TMEM134, TMEM170A, TMEM175, TMEM230, TMEM94, TMIGD2, TNFAIP3, TNFSF13B, TOMM40, TPP1, TPP2, TRAPPC6A, TRIM37, TRIM59, TRIP4, TRMT1, TRMT10B, TRMT2B, TSFM, TSPAN17, TSPAN32, TSR1, TTC1, TTC31, TTF1, TUBB, TVP23C-CDRT4, TXNDC17, TXNRD1, TYSND1, TYW5, UBASH3A, UBL7, UFD1, ULK3, UNK, UPRT, UQCRB, USF1, USP16, USP21, USP37, USP47, UTP6, VCPKMT, VPS13A, VPS18, VPS33B, VRK2, VRK3, WASHC1, WBP4, WDPCP, WDR20, WDR25, WDR3, WDR76, WDR89, WHR1, WIPI2, WSB1, WWP1, XAF1, XBP1, XPA, XRRA1, YBEY, YIF1B, YIPF1, YY1AP1, ZBP1, ZBTB35, ZC3H11A, ZC3H13, ZC3H8, ZCCHC7, ZCCHC9, ZDHHC4, ZFPL1, ZGPAT, ZMYND8, ZNF121, ZNF195, ZNF224, ZNF266, ZNF3, ZNF302, ZNF333, ZNF37A, ZNF397, ZNF418, ZNF468, ZNF569, ZNF638, ZNF669, ZNF677, ZNF692, ZNF7, ZNF76, ZNF79, ZNF821, ZNF827, ZNG1B, ZNG1E, ZSCAN26, ZUP1
Column: Data_Sheet_4.xlsx-Differentially_expressed_A5SS-GeneID; Data_Sheet_4.xlsx-Differentially_expressed_A5SS-geneSymbol
Caption: Click here for additional data file

Genes (13): CCR4, CCR6, CCR7, CXCR3, FOXP3, GATA3, IFNG, IL10, IL17A, IL4, PDCD1, RORC, TBX21
Column: Data_Sheet_7.xlsx-AS_events_in_specific_genes-Unnamed_0
Caption: Click here for additional data file

Genes (1456): AARSD1, AASDH, ABCC1, ABCC10, ABCD2, ABCD4, ABCF1, ABCF3, ABHD10, ABHD11, ABHD16A, ABHD18, ABI1, ACAA1, ACAD10, ACAD8, ACAP1, ACAT2, ACBD3, ACCS, ACER3, ACIN1, ACOX1, ACOX3, ACSL6, ACTB, ACTR10, ACTR1A, ADAM15, ADAP2, ADCK1, ADHFE1, ADK, ADSL, AFG1L, AGAP6, AGPAT4, AHCTF1, AHI1, AIMP2, AK2, AK9, AKAP10, AKAP8L, AKR7A2, ALAS1, ALDH7A1, ALG13, ALG3, ALG6, ALG9, ALKBH3, ALMS1, AMD1, AMMECR1, AMT, ANAPC10, ANAPC16, ANAPC5, ANAPC7, ANGEL2, ANKAR, ANKRD12, ANKRD13C, ANKRD17, ANKRD27, ANKRD36, ANKRD36B, ANKRD36C, ANKRD44, ANO10, ANO9, ANXA2, AP1AR, AP1G2, AP2M1, AP3B1, AP3S2, AP4B1, AP5M1, APEH, APH1B, APMAP, APOBEC3F, APTX, ARB2A, ARFGAP2, ARHGAP15, ARHGAP18, ARHGAP27, ARHGEF1, ARHGEF2, ARID4A, ARID4B, ARID5B, ARIH2, ARL17A, ARL6IP5, ARMC1, ARMC10, ARMC2, ARMC8, ARMH3, ARPC2, ARRB2, ARSG, ARSK, ARV1, ASCC2, ASCC3, ASH1L, ASH2L, ASL, ATAD2, ATE1, ATG10, ATG13, ATG16L2, ATG7, ATG9A, ATP1A1, ATP2A3, ATP2B1, ATP5PO, ATP7A, ATP9B, ATPAF2, ATRX, ATXN2, ATXN3, ATXN7L1, AVL9, BABAM1, BABAM2, BAG4, BANP, BAZ1A, BAZ2B, BBS9, BCKDHA, BCL2L13, BCL7B, BDP1, BECN1, BFAR, BID, BIN1, BIN3, BIRC2, BLOC1S6, BORCS8-MEF2B, BPTF, BRAT1, BRCA1, BRCC3, BRD10, BRD8, BSCL2, BTN3A2, BTN3A3, BTRC, BUB1B, BUD23, BUD31, C12orf42, C15orf40, C1GALT1, C1orf162, C2, C2CD5, C6orf62, C9orf85, CALCOCO2, CALML4, CAMKMT, CANX, CAP1, CARD16, CARD8, CARF, CARS1, CASP10, CASP8, CASP8AP2, CAST, CBLB, CCDC125, CCDC126, CCDC18, CCDC25, CCDC66, CCDC7, CCDC82, CCDC90B, CCM2, CCNB1, CCNB1IP1, CCNC, CCND3, CCNI, CCR6, CCT4, CD163, CD164, CD2, CD244, CD3D, CD4, CD44, CD47, CD52, CD6, CD74, CD84, CDC27, CDC42SE1, CDC42SE2, CDC73, CDK10, CDK19, CDK20, CDK5RAP1, CDK7, CEACAM21, CEMIP2, CENATAC, CENPS-CORT, CEP112, CEP128, CEP135, CEP192, CEP20, CEP250, CEP350, CEP57, CEP63, CEP72, CEP85, CEP85L, CEPT1, CERS5, CES4A, CFLAR, CGRRF1, CHD1, CHD1L, CHD2, CHI3L2, CHORDC1, CHTOP, CILK1, CIP2A, CIRBP, CKLF, CLASP1, CLEC16A, CLK1, CLK3, CLK4, CMC2, CMSS1, CNOT1, CNOT2, CNOT8, CNST, CNTRL, COG4, COLQ, COMMD10, COPE, COPS7B, COQ9, CORO1A, COX10, COX11, COX5B, CPNE1, CPSF3, CPSF7, CRBN, CRCP, CREBBP, CRELD1, CREM, CRNKL1, CRYZL1, CSPP1, CTC1, CTNNA1, CTSB, CTSC, CTSS, CUTC, CYB561D1, CYBC1, CYP20A1, CYRIB, DAB2, DAD1, DAG1, DAGLB, DARS1, DCAF1, DCAF11, DCLRE1C, DCP1A, DCP1B, DCPS, DCTN6, DDX1, DDX10, DDX21, DDX23, DDX3X, DDX49, DDX55, DDX59, DDX6, DECR1, DEDD2, DEMA1, DENND4C, DEPDC5, DERL2, DGLUCY, DGUOK, DHDDS, DHFR, DHODH, DHTKD1, DIP2A, DNAJA1, DNAJC2, DNAJC7, DNASE2, DNM2, DNMT3A, DOCK2, DOCK8, DOLPP1, DPAGT1, DPH7, DPM1, DPP7, DPP8, DPY19L4, DRAM2, DSN1, DSTYK, DTNB, DTWD1, DTX2, DTX3L, DYNC1I2, DYNC1LI1, DYNC2LI1, DYNLL1, ECD, ECHDC2, ECI2, EDC3, EDEM2, EEF1A1, EEF1D, EEF1E1, EEF1G, EFCAB13, EIF2A, EIF2AK2, EIF2B3, EIF2B4, EIF2B5, EIF2D, EIF3G, EIF3L, EIF4B, EIF4ENIF1, EIF4G1, EIPR1, ELF1, ELMO1, ELMOD3, ELOA, ELP2, EMC7, EML2, EML4, EMSY, ENOPH1, ENOSF1, EPG5, EPHA4, EPHX2, EPS15L1, ERAP1, ERCC3, ERCC6L2, ERCC8, ERI3, ERLEC1, ERLIN1, ERMARD, ERN1, ETAA1, ETF1, ETHE1, ETV3, ETV7, EVA1C, EVL, EWSR1, EXD2, EXOC1, EXOC2, EXOC7, EXOG, EXOSC10, EXOSC9, EZH1, F13A1, FAAH2, FAF2, FAM111A, FAM120B, FAM135A, FAM169A, FAM177A1, FAM193B, FAM228B, FAM32A, FANCG, FANCI, FANCM, FASTKD1, FASTKD4, FBXL4, FBXO38, FCGRT, FCMR, FCRL6, FEZ2, FGGY, FIP1L1, FKBP5, FLAD1, FLOT2, FLT3LG, FMO4, FNBP1, FNTA, FOXN2, FOXP1, FOXP3, FRA10AC1, FRS2, FSD1L, FTL, FUT8, FYB1, FYN, GADD45A, GALK2, GALNT7, GALT, GAPVD1, GART, GBF1, GBP4, GCH1, GDAP1, GDAP2, GEN1, GGPS1, GIGYF2, GIPC1, GIT2, GK5, GLE1, GLMP, GLRX3, GMEB1, GMFG, GMPR2, GNLY, GNPDA2, GOLGB1, GOLT1B, GON4L, GPATCH11, GPHRA, GPKOW, GPR155, GRAP2, GSDMB, GSTK1, GTF2F2, GTF2H1, GTPBP10, GTSE1, GUK1, GUSB, GYS1, GZMA, H2AZ2, HACD4, HACL1, HADHA, HADHB, HAUS1, HAUS2, HBS1L, HCFC2, HDAC2, HDAC6, HDAC8, HDHD2, HEATR5A, HEATR6, HECTD1, HELB, HELQ, HELZ, HERPUD1, HEXA, HHAT, HIBCH, HIKESHI, HINT1, HLA-A, HLA-B, HLA-C, HLA-DPA1, HLA-E, HM13, HMBOX1, HMCES, HMGCL, HMOX2, HNRNPAB, HNRNPM, HOOK3, HPS4, HPS5, HSD17B11, HSDL2, HSPA8, HSPD1, IARS1, IARS2, IBTK, IDE, IDH3B, IDS, IFT38, IFT80, IGF1R, IGFLR1, IKBKE, IKZF1, IL12RB1, IL12RB2, IL15, IL18BP, IL21R, IL23R, IL4R, IMMP1L, IMMP2L, IMMT, INIP, INO80, INO80E, INPP4A, INTS10, INTS13, INTS14, INTS6L, INTS8, INVS, IPO9, IQCB1, IRAK1, IRF1, IRF2, IRF3, IRF9, ISG20, ITCH, ITFG2, ITGA4, ITGAL, ITGB2, ITGB3BP, ITK, ITPR1, IVNS1ABP, JADE2, JMJD1C, KANSL2, KANSL3, KANTR, KAT7, KATNA1, KATNBL1, KCTD20, KDM4C, KDM7A, KIAA0319L, KIAA1191, KIFAP3, KIN, KLC1, KLF12, KLHDC1, KLHDC2, KLHL12, KLHL24, KLHL28, KMT2C, KMT2E, KNTC1, KPNA1, KRIT1, KTN1, KYAT3, L3HYPDH, LARP4, LARS1, LBR, LCK, LCMT1, LCOR, LDAH, LDLRAD4, LEPROTL1, LETMD1, LILRA2, LMAN2L, LMBR1L, LMCD1, LPP, LRP8, LRRC40, LRRC41, LRRC42, LSM7, LTAP1, LUC7L2, LUC7L3, LY75-CD302, LY9, LYPLA1, LYPLAL1, LYRM1, LYZ, MACROH2A1, MAEA, MAN2C1, MAP2K5, MAP3K1, MAP4K1, MAPK1IP1L, MAPKBP1, MAPRE1, MARCHF6, MARCHF7, MASTL, MATK, MBD1, MBNL1, MCCC1, MCFD2, MCPH1, MDM4, MDN1, MEAF6, MECP2, MECR, MED25, MEF2A, MEI1, METAP1, METTL13, METTL17, METTL23, METTL2B, METTL3, METTL5, MFF, MFN1, MFSD8, MICAL1, MIIP, MISO1, MKKS, MKLN1, MKS1, MLH1, MLH3, MLLT10, MMS19, MMUT, MOB1A, MOB4, MORF4L2, MPC1, MPHOSPH9, MPV17, MRPL32, MRPL42, MRPL48, MRPL55, MS4A7, MSH3, MSI2, MSL3, MSN, MTAP, MTERF4, MTF2, MTFMT, MTFP1, MTG1, MTIF2, MTMR2, MTMR8, MTO1, MTR, MTX2, MUTYH, MYBL1, MYCBP2, MYD88, MYNN, MYO1F, MYO5A, N4BP2, N4BP2L2, NAA16, NAA25, NAE1, NAPB, NASP, NAXD, NBDY, NBN, NBPF10, NBPF15, NBR1, NCALD, NCOA1, NCOA6, NCOA7, NCSTN, NDE1, NDFIP1, NDUFAF2, NDUFB2, NDUFB5, NDUFB6, NDUFS1, NDUFS8, NEDD9, NEK1, NEMF, NEU1, NFATC2, NFATC3, NGLY1, NIPBL, NKTR, NLRP1, NME6, NMRK1, NNT, NOC2L, NOL10, NOL11, NOL12, NOL6, NOSIP, NPC1, NPRL2, NR2C1, NRDC, NSD1, NSL1, NSMAF, NSMCE4A, NSUN6, NT5C3A, NT5DC1, NUBP1, NUCB2, NUP107, NUP205, NUP43, NUP54, NUP85, NUP88, NUP93, NUP98, NVL, NXPE3, OAS1, OASL, OCIAD2, ODF2, ODF2L, OFD1, OGA, OGDH, OGFOD1, OGG1, OMA1, OPTN, ORC5, OTUD5, OXCT1, OXR1, P2RX7, P4HA1, PAAF1, PABIR3, PABPC1, PABPC1L, PABPC4, PACRGL, PAK1IP1, PAM, PAN2, PANK2, PAPOLA, PARL, PARP1, PARP14, PARP15, PARP8, PARP9, PATJ, PCED1B, PCIF1, PCK2, PCM1, PCNP, PDCD6, PDE4B, PDLIM7, PDPR, PDS5B, PGAP3, PGD, PGM2, PGS1, PHACTR4, PHC1, PHC3, PHF20, PHF21A, PHF3, PHIP, PHKB, PHYKPL, PI4KB, PIAS1, PIBF1, PIGB, PIGF, PIGG, PIGP, PIGT, PIGU, PIK3CD, PIK3R5, PLA2G6, PLAC8, PLAUR, PLEKHB2, PLEKHM1, PLEKHN1, PLIN2, PLPP1, PLSCR1, PMF1-BGLAP, PML, PMVK, PNN, POGLUT1, POGZ, POLB, POLG, POLG2, POLH, POLL, POLM, POLR2D, POLR2J3, POLR3C, POU2F1, PPA2, PPIA, PPIH, PPIL3, PPM1G, PPM1K, PPOX, PPP1R12A, PPP1R8, PPP2R1B, PPP2R2A, PPP2R2B, PPP2R3C, PPP2R5C, PPRC1, PREX1, PRIMPOL, PRKD3, PRMT2, PRMT7, PRMT9, PRPF18, PRPF3, PRPF38B, PRPS1, PRPSAP2, PRR29, PRR5L, PRRC2C, PRSS16, PRUNE1, PSD4, PSMA5, PSME2, PSME3IP1, PSTPIP1, PTDSS1, PTER, PTGES3, PTMA, PTPA, PTPN12, PTPN2, PTPN22, PTPN6, PTPRC, PUM2, PWP1, PWWP2A, PXN, PYCR1, PYCR2, PYHIN1, PYM1, QRICH1, R3HCC1L, R3HDM1, R3HDM2, RAB1A, RAB3IP, RAB5A, RAB5IF, RABEPK, RABGAP1L, RABL2A, RABL3, RACK1, RAD17, RAD51C, RAD51D, RAD54B, RAD9A, RANBP3, RANGAP1, RANGRF, RAP1GDS1, RAPGEF6, RARG, RARS2, RASA1, RASA2, RASAL3, RASGRP1, RBBP7, RBBP8, RBCK1, RBM17, RBM23, RBM27, RBM28, RBM34, RBM39, RBM41, RBM6, RBSN, RBX1, RC3H1, RCBTB2, RCOR3, REPS1, RESF1, REXO2, RFFL, RGL2, RGS10, RGS3, RHOA, RHOT1, RHOT2, RIC1, RIC8B, RICTOR, RIGI, RINT1, RIOK1, RIPOR2, RLF, RMC1, RMDN1, RNF121, RNF138, RNF14, RNF144B, RNF185, RNF19A, RNF2, RNF216, RNF25, RNFT1, RNPS1, RO60, RPAIN, RPAP2, RPF2, RPL17, RPL3, RPL6, RPL8, RPP14, RPS3, RPS6KC1, RPUSD3, RREB1, RRP12, RTEL1, RTF1, RUFY1, RUNX3, RWDD3, S100PBP, SAE1, SAFB, SAMD3, SAMD8, SAMD9L, SARAF, SARNP, SART3, SAXO6, SCAPER, SCLT1, SCP2, SCRN2, SDCCAG8, SDF2, SDHA, SDHAF2, SDR39U1, SEC11A, SEC14L2, SEC24C, SEC31A, SEC31B, SEC63, SECISBP2, SELENOP, SENP2, SENP7, SERGEF, SERINC5, SERPINB6, SETD2, SETD4, SETD5, SETD7, SETDB2, SETX, SF3B1, SFI1, SFMBT1, SFXN2, SFXN4, SGO1, SH2D1B, SH2D3C, SH3BGRL, SH3BP1, SH3GL1, SHMT1, SIDT1, SIGIRR, SIRT3, SIRT5, SIRT6, SKP1, SKP2, SLAMF1, SLAMF6, SLAMF7, SLBP, SLC18B1, SLC25A17, SLC25A19, SLC29A3, SLC30A6, SLC30A9, SLC33A1, SLC35A1, SLC35B3, SLC35B4, SLC35D4, SLC36A4, SLC37A3, SLC38A1, SLC38A6, SLC38A9, SLC41A3, SLC43A1, SLC66A3, SLC67A2, SLC7A6, SLC9A8, SLC9A9, SLF1, SLFN12, SLTM, SMARCC2, SMCHD1, SMIM14, SMPD4, SNAPC3, SNRPN, SNX1, SNX27, SNX29, SNX5, SNX6, SOD1, SOD2, SP1, SP140, SPECC1L, SPG11, SPIDR, SPNS1, SPPL2A, SPSB3, SQLE, SRBD1, SREK1, SRP54, SRP68, SRPK2, SRRM1, SRSF10, SRSF11, SRSF3, SS18, SSBP2, SSX2IP, ST3GAL1, ST6GALNAC4, ST7L, ST8SIA1, ST8SIA4, STAU1, STEEP1, STK10, STK17B, STK36, STK4, STRADA, STT3A, STXBP4, STYX, STYXL1, SUCLA2, SUCLG2, SUGP2, SUN1, SUPT20H, SUSD1, SYNE1, SYNJ2BP-COX16, SYTL3, TACC3, TADA2A, TAF8, TAMM41, TANGO2, TAOK3, TARBP1, TASP1, TATDN3, TBC1D1, TBC1D14, TBC1D2, TBC1D22A, TBC1D23, TBC1D25, TBC1D31, TBC1D5, TBCD, TBCE, TCAIM, TCF7, TCP11L1, TDP1, TENT2, TESPA1, TGFBR3, THADA, THBS3, THEMIS, THEMIS2, THRAP3, TIA1, TIMM17B, TIMM23, TIMM9, TIPIN, TLE4, TLR5, TM4SF19, TM6SF1, TMBIM6, TMC6, TMEM106C, TMEM116, TMEM131L, TMEM135, TMEM141, TMEM14B, TMEM165, TMEM209, TMEM222, TMEM230, TMEM267, TMEM39A, TMEM63A, TMEM94, TMUB2, TMX2, TNFAIP3, TNFAIP8, TNFRSF10D, TNFRSF14, TNIP1, TNPO3, TNRC6A, TNRC6B, TNRC6C, TOGARAM1, TOM1L2, TOP3A, TOR1AIP2, TOR3A, TPM2, TPP2, TRA2A, TRABD2A, TRAF3IP3, TRAPPC10, TRAPPC13, TRAPPC6B, TRAPPC8, TRAT1, TRIM22, TRIM33, TRIM38, TRIP11, TRIP12, TRIT1, TRMT10B, TRMT2B, TRMT61B, TRMU, TRPT1, TRPV2, TSC1, TSEN2, TSLIG1, TSN, TSPAN2, TSPAN3, TSPAN32, TSPAN4, TTC13, TTC17, TTC24, TTC27, TTC3, TTC33, TTC39B, TTC4, TTC5, TTI2, TTPAL, TUBA4A, TUBD1, TUBGCP4, TUT4, TUT7, TVP23C-CDRT4, TXK, TXNDC11, TXNRD1, TYK2, TYSND1, TYW1, TYW5, U2AF1, U2AF1L4, UBA2, UBA3, UBA7, UBAC2, UBAP2, UBAP2L, UBE2B, UBE2C, UBE2F, UBE2L3, UBE2Q2, UBE2V1, UBE4A, UBE4B, UBL7, UBR1, UBR2, UBXN2B, UEVLD, UFD1, UGP2, ULK4, UNC50, UNK, UPF3A, UQCC2, USP1, USP10, USP15, USP16, USP28, USP33, USP34, USP39, USP4, USP47, USP48, USP53, USP8, USPL1, UTP25, UTP6, VAMP4, VCF1, VIRMA, VMP1, VPS13B, VPS29, VPS33A, VPS36, VPS4B, VPS53, WAPL, WASF2, WASHC2C, WASHC3, WASHC4, WBP1, WDFY1, WDPCP, WDR11, WDR12, WDR20, WDR26, WDR41, WDR59, WDR74, WIPF1, WRN, WWP2, XAF1, XPNPEP1, XRRA1, YARS1, YIPF2, YIPF6, YJU2B, YME1L1, YTHDF3, YY1AP1, ZBP1, ZBTB17, ZBTB20, ZBTB38, ZBTB7B, ZC3H14, ZC3H8, ZCCHC17, ZCCHC7, ZCWPW1, ZFAND5, ZFP62, ZFX, ZFYVE19, ZMYM5, ZMYND8, ZNF100, ZNF106, ZNF138, ZNF146, ZNF195, ZNF207, ZNF211, ZNF254, ZNF263, ZNF268, ZNF292, ZNF322, ZNF33A, ZNF33B, ZNF345, ZNF346, ZNF397, ZNF410, ZNF420, ZNF429, ZNF430, ZNF45, ZNF451, ZNF480, ZNF518A, ZNF528, ZNF562, ZNF655, ZNF683, ZNF737, ZNF75A, ZNF816, ZNF816-ZNF321P, ZNF827, ZNF91, ZNFX1, ZNG1E, ZZZ3
Column: Data_Sheet_3.xlsx-Differentially_expressed_MXE-GeneID; Data_Sheet_3.xlsx-Differentially_expressed_MXE-geneSymbol
Caption: Click here for additional data file

Genes (155): ABHD11, AGER, AKR1A1, AMZ2, ANO9, APOL3, ARRB2, ATP13A2, ATP5F1D, ATRX, ATXN2L, AUP1, BCKDHB, BCKDK, BET1L, C3, CANT1, CCL4L2, CCNE2, CCNG1, CCNT2, CDIN1, CIAO2B, CLK1, CREBZF, CSTF3, CSTPP1, CTNNB1, CUTA, DALRD3, DBNL, DDIT3, DDX55, DELE1, DHRS12, DKC1, DNAJB12, DNAJC4, DNPH1, ELP5, EML4, ENG, ENOSF1, ERCC2, FAM217B, FGR, FYB1, GCH1, GLYCTK, GNL3, HAUS5, HERC3, HEXD, HLA-B, HLA-E, HMGN3, HNRNPH1, HNRNPM, HSP90B1, IL32, IP6K2, JRKL, KAT2B, KDM5C, LCK, LRTOMT, MAF, MAN2B1, MAPKAPK2, MCM7, MCRIP1, METTL25B, MNAT1, MSL3, N4BP2L1, NAP1L1, NCAPH2, NEDD8-MDP1, NIPBL, NPRL2, NR2C2AP, NT5C, OGG1, OTUB1, OTUD5, P2RX7, P3H1, PARP8, PCID2, PHPT1, PIH1D1, POLR1H, POU2F2, PPP2R2B, PSMC6, PSME1, RAB29, RABGGTA, RAC2, RANGRF, RASSF7, RIOK1, RNF214, RPL28, RPN2, RPRD1A, RPS6KA3, RTL8A, RUSC1, SAMD9L, SEPTIN1, SF3B1, SLC11A2, SLC30A7, SLC5A6, SLC8B1, SMG1, SMYD4, SNRNP27, SRRT, SRSF1, SRSF2, SRSF8, TAF9, TAGAP, TBC1D17, TECPR1, TENT2, THUMPD1, TMED4, TMEM205, TMEM91, TPT1, TRAPPC1, TTC31, TTI2, TYMP, UBL7, ULK2, ULK3, USP20, USP34, VAMP1, VAMP4, VNN2, WTAP, ZBTB35, ZFAND2B, ZFP36L1, ZNF12, ZNF154, ZNF438, ZNF75D, ZNRD2, ZSWIM7
Column: Data_Sheet_6.xlsx-Differentially_expressed_RI-GeneID; Data_Sheet_6.xlsx-Differentially_expressed_RI-geneSymbol
Caption: Click here for additional data file

Paper: PMC5466981 (part 1 of 2)
